Source: Rummagene, which extracts columns of genes from supplementary tables. Genes are given as human symbols even where the study used another organism, and not in the table's order.

Genes (73): COMMD1 BLCAP MKRN3 CPA4 GABRG3 SDHD NAP1L5 PHLDA2 IGF2 CTNNA3 OSBPL5 ASB4 SLC22A2 PON3 DCN GRB10 PEG3 RBP5 KCNK9 IGF2R PPP1R9A PON1 CD81 PON2 TP73 RASGRF1 ANKRD11 TFPI2 SNRPN NAP1L4 TSPAN32 DLGAP2 KLF14 GNAS ZIM3 CDKN1C GATM MAGEL2 UBE3A PLAGL1 CALCR NNAT ZNF264 L3MBTL1 DIO3 ZIM2 DDC GABRB3 MEST SLC38A4 TRPM5 DLX5 USP29 INS DLK1 TSSC4 IMPACT DIRAS3 SGCE ASCL2 ABCA1 PEG10 ATP10A KCNQ1 HTR2A SNURF SLC22A3 GABRA5 NDN ZNF215 SLC67A1 RTL1 COPG2
Column: supp_gr.175919.114_Table_S5.xlsx-Table_S5-Symbol
Caption: Supplemental Material

Genes (66): SLC67A1 MEST KCNK9 MKRN3 GABRA5 MAGEL2 GATM ASB4 L3MBTL1 COPG2 ZIM3 PEG10 IGF2 ABCA1 PEG3 KCNQ1 INS DIRAS3 PLAGL1 ASCL2 HTR2A ZNF264 PON1 NAP1L5 PON2 SLC22A3 GABRB3 NNAT ZNF215 TFPI2 PPP1R9A RASGRF1 OSBPL5 SDHD USP29 GABRG3 RBP5 ATP10A SNURF DLK1 DLX5 RTL1 TRPM5 NDN SGCE PHLDA2 SLC22A2 DIO3 SLC38A4 NAP1L4 GNAS UBE3A BLCAP GRB10 SNRPN CDKN1C TP73 ANKRD11 CTNNA3 CALCR ZIM2 DDC PON3 DCN KLF14 DLGAP2
Column: supp_gr.175919.114_Table_S6.xlsx-Table_S6-Query_Symbol
Caption: Supplemental Material

Genes (63): GNAS DCN KCNK9 GABRG3 DDC ZIM3 PON3 RTL1 DIRAS3 PPP1R9A DLK1 ASCL2 GATM DIO3 PHLDA2 TFPI2 SLC22A2 PON1 RBP5 DLX5 CALCR NAP1L4 SNRPN TP73 KLF14 SNURF GABRB3 DLGAP2 NNAT BLCAP HTR2A ABCA1 SLC67A1 MEST L3MBTL1 ZIM2 CDKN1C TRPM5 SLC38A4 GRB10 ATP10A IGF2 ANKRD11 CPA4 PON2 KCNQ1 UBE3A USP29 SGCE NDN ZNF264 OSBPL5 INS PEG3 GABRA5 RASGRF1 PEG10 SDHD ASB4 COPG2 NAP1L5 PLAGL1 CTNNA3
Column: supp_gr.175919.114_Table_S6.xlsx-Table_S6-Coexpressed_Symbol
Caption: Supplemental Material

Genes (86): EML4 SPTA1 AVIL SNCA DMTN ARHGAP6 CORO1B AURKA MID1IP1 CAPZA2 FGF13 PFN1 TMSB4Y GSN MAPRE1 SPTBN2 MAP6D1 CLIP3 EPS8 VILL BRCA1 MTPN ARPIN WASF2 SCIN STMN1 SPTBN4 ARAP1 CAV3 CDK5RAP2 CAPG CORO1A GAS2L2 VIL1 HDAC6 CCNB1 CLASP1 SPTB KANK1 FHOD3 TWF1 CAPZA1 PPFIA1 ARFGEF1 INPP5K STMN2 CIB1 CAPZA3 SPTBN1 TMSB15A TMSB4X SHROOM2 TACSTD2 CKAP2 MYADM AURKB TBCD RDX PLEKHH2 SBDS TRIOBP ESPN CLASP2 ARHGEF2 SPTBN5 TMSB10 SHANK3 TRIM54 GAS2L1 PRKN TRIM37 PFN2 CAPZB LIMA1 TMSB15B FKBP4 INPP5J TWF2 SLIT2 PICK1 SHANK1 S1PR1 PRKCD KATNB1 DLC1 SPTAN1
Column: supp_gr.175919.114_Table_S25.xlsx-Table_S25-GO_0051494
Caption: Supplemental Material

Genes (86): TPM1 KLF4 MET PARK7 CDK2 LPO PRDX2 MDM2 PRDX6 PTPRK OSER1 FABP1 SPHK1 MT3 HDAC6 CAT MAPK7 PRDX1 MAP3K5 FOXO1 SOD3 PXN GPX3 ROMO1 HP PLEKHA1 ECT2 PDK2 CST3 GPX1 SOD1 ZNF580 LCN2 NFE2L2 HBA2 TNFAIP3 STAT6 CD36 PPIF PRDX5 NET1 DPEP1 HBB AXL GPX4 AKR1C3 SOD2 SIRT1 TPO FXN ETS1 KLF2 BNIP3 ATP7A AQP1 FANCC HGF RHOB EP300 FBLN5 AGAP3 FER EPX SLC8A1 PRDX3 MPV17 CCS SFTPC CDK1 IL18BP PXDN TRPC6 MPO PRKAA1 PPARGC1B RELA ARG1 FOS PKD2 IL6 DUOX1 BMP7 PAX2 PXDNL DUOX2 CRYGD
Column: supp_gr.175919.114_Table_S25.xlsx-Table_S25-GO_0034614
Caption: Supplemental Material

Genes (86): PTPN6 CDKN1A THOC1 IL27RA NFATC2 RC3H1 SAMSN1 STAT6 TNFSF13B SLA2 BTK INHBA TNFRSF21 IFNG TNFRSF4 IL13 CTLA4 INPP5D CDKN2A PTPRC TBX21 IL5 TNFRSF13B PELI1 MIF BAD TNFSF13 MNDA ID2 TNIP2 CD28 BTLA TNFRSF13C PRDM1 IL6 GPR183 PAWR CASP3 CD300A STAT5A TLR4 IKZF3 NOD2 BCL6 STAT5B FLT3 TNFSF4 IL13RA1 INHA EXOSC3 VAV3 PAXIP1 TNFAIP3 SFRP1 TGFB1 ATM FOXJ1 NCKAP1L CD74 IL2 TIRAP CD38 TICAM1 IL10 PCID2 IRS2 MEF2C CD40 SASH3 TCF3 SYK IL21 CD27 NDFIP1 CHRNB2 FOXP3 IL4 NFAM1 BCL2 MZB1 CLCF1 IL7 PPP2R3C SUPT6H CARD11 LYN
Column: supp_gr.175919.114_Table_S25.xlsx-Table_S25-GO_0050864
Caption: Supplemental Material

Genes (86): RBM24 IGFBP3 DNER NKX2-5 CFLAR NMRK2 HIF1AN SMYD1 EHD1 FBXO22 NPHS1 ADAM12 SHH KLHL41 SHOX2 CACNA1H CAPN3 TRDN ILK RYR1 MEF2C CAV3 TBX1 TGFB1 TBX3 MYOG BCL2 MYOD1 NOTCH1 MET SOX8 SIK1 CD53 BCL9 HDAC4 MAMSTR BTG1 MAML1 BARX2 NEO1 DMPK DMD WNT1 SOX9 SORT1 CYP26B1 BHLHE41 GPX1 GSK3B BOC HOMER1 CAV2 PLCB1 PITX2 NACA RCAN1 MTOR MBNL3 MYH9 ANKRD2 RBM38 MKX CACNA1S TANC1 CEACAM5 DYRK1B P2RX2 IGF1 KCNH1 EHD2 HDAC5 NOS1 DDIT3 MYEF2 CDON HDAC9 CAPN2 PLPP7 SKI MYORG PPP3CA MAPK14 WNT10B THRA PRICKLE1 BMP4
Column: supp_gr.175919.114_Table_S25.xlsx-Table_S25-GO_0014902
Caption: Supplemental Material

Genes (86): FOXL1 GPC2 SPOCK3 HS3ST4 NDST3 EXT2 CHST7 HEXA SDC2 DSEL GPC1 CSGALNACT2 IDUA SDC4 GAL3ST3 EXTL2 NDNF CHST15 DCN B3GAT3 CTNNB1 SDC3 DSE HS3ST3B1 AGRN B3GALT6 HPSE HS3ST5 NCAN TCF7L2 CHSY3 MAMDC2 CYTL1 CHPF2 CHST11 HYAL4 GPC6 COL11A1 HS6ST1 GPC5 CHPF EGFLAM IHH CHSY1 CSPG5 PPARD EXT1 CHST14 HYAL1 XYLT2 SDC1 HEXB SGSH CHST8 COL2A1 SULF1 CSPG4 GXYLT1 GPC4 IL17F SLC35D1 CNMD GLCE B3GAT1 CHST9 NDST1 CHST13 VCAN CSGALNACT1 UST CHST3 GAL3ST4 NDST2 IGF1 CHST12 CANT1 NDST4 XYLT1 BPNT2 EXTL3 SULF2 B4GALT7 HSPG2 GPC3 IDS BCAN
Column: supp_gr.175919.114_Table_S25.xlsx-Table_S25-GO_0006029
Caption: Supplemental Material

Genes (86): BCL2L1 AVP CASP8 YWHAQ GSK3A MIEF1 YWHAZ INF2 PSMD10 PMAIP1 TMEM102 OPA1 ACAA2 GZMB MPV17L PPP3R1 BMF PLA2G6 MARCHF5 TRIAP1 DNM1L MAPK8 BCL2 NMT1 PID1 SLC35F6 SFN SIVA1 FAM162A MTG1 FIS1 OMA1 BCL2L11 MIEF2 LMNA BNIP3 PARL GSK3B E2F1 PRELID1 LRPPRC TFDP1 MLLT11 IER3 COA3 MFF YWHAG PPARGC1A IGF1 HGF GPX1 MTG2 PPIF YWHAE BAD DYNLL1 MGARP PYCARD PINK1 PPP3CC PRKN MUL1 SH3GLB1 VAT1 COA8 GPER1 DHODH YWHAH FLCN BAX BIK ATP5IF1 HRK STOML2 TNFSF10 MALSU1 BID ZNF205 YWHAB LONP1 BBC3 C1QBP GOLPH3 FXN DYNLL2 TP53
Column: supp_gr.175919.114_Table_S25.xlsx-Table_S25-GO_0010821
Caption: Supplemental Material

Genes (86): PDSS1 S100A10 GPX3 CBR4 PDSS2 USP16 IDE SRR RYR3 DCXR DECR1 CCL5 CTH LRP4 PPAT KCNJ10 GNMT ALDOA NUDT21 PEX5 CRTC2 NAXE IGF1R ACHE ALDH5A1 ACOT13 ATP5IF1 THG1L ACTN2 CRTC1 HMGCR KCNJ2 PEX14 HLA-DRB4 HLA-DRB1 AASS CAT RRM2 VASP HMGCL TK1 DHPS PCBD2 ALDOC TP53 DCTPP1 CPSF7 SBF2 TRPM8 KCNJ12 EVL DPYS CUTC SHMT2 FBP1 TP63 SHMT1 NLGN1 ACADS PFKL OXA1L INSR CDA RRM1 HPRT1 CNGB1 PCBD1 DHRS4 GRIN1 CPSF6 UXS1 TGM3 GLS DNM1L ANXA2 CRTC3 SAMHD1 ADSL ME1 GFPT1 MTMR2 CRYZ RPS19 TP73 TRPV5 SOD2
Column: supp_gr.175919.114_Table_S25.xlsx-Table_S25-GO_0051262
Caption: Supplemental Material

Genes (85): SLC2A10 COX7B COX5B ATP6V1B1 UCP3 ATP5F1D NHERF1 ATP4A VPS9D1 ATP5ME ATP6V0C ATP6V0B PARK7 ATP6V0A2 HVCN1 ATP6V1F COX11 COX10 COX4I1 NOX1 ATP6V1E1 COX15 SLC9A1 COX7A1 UCP2 STOML2 ATP5F1B COX8A ATP6V0A4 ATP6V0E2 ATP6V1D ATP6V0A1 ATP6V1H SLC30A5 ATP6V1A TWIST1 ATP5MF ATP5PD ATP6V1C2 ATP5PF ATP6V1G1 COX5A ATP6V0D2 CYB5A IL13 DMAC2L ATP5F1E ATP5F1A IL4 UCP1 CHP1 SLC2A9 ATP5PB DRD4 COX6B1 TESC SLC15A1 ATP5PO SLC15A2 ATP6V0E1 COX7A2L NOX5 COX4I2 ATP6V0D1 SURF1 ATP6AP1 ATP6V1B2 PPIF UQCRC1 ATP5MC1 DRD3 ATP5MG ATP5MC2 ATP4B SLC17A5 ATP5MC3 SLC4A11 ATP5F1C UQCR10 UQCRH NNT TCIRG1 ATP6V1E2 COXFA4 ATP6V1C1
Column: supp_gr.175919.114_Table_S25.xlsx-Table_S25-GO_0015992
Caption: Supplemental Material

Genes (86): GATA3 SFRP5 GRHL3 WDPCP BMP7 OSR1 IL1RN FOXA2 DMRT2 FZD7 PPP2R3A VANGL2 MYADM WNT2B INSR RPS6KA6 FGF10 SFRP1 PHLDA2 NPHP3 MESP1 FGFR1 KDM1A LRP6 E4F1 SEPTIN7 CDK1 HNF1B OTX2 DVL1 WNT2 CCSAP CELSR1 SNAI1 LFNG NKD1 DVL2 WNT5A LAMA5 MAPK7 GPR161 SULF1 NRARP WNT4 TENM4 MAP2K5 TGIF1 LAMA4 DUSP6 WNT1 NIPBL SIX1 NFE2L2 SUFU DKK1 PTK7 RBM19 NOTCH1 OSR2 LHX1 TBX2 CTNNB1 HES1 LAMA1 ADIPOQ SOX17 PLCB1 HNF4A LAMA3 SHH GDNF AMOT HES7 SFRP2 PAX3 NODAL BMPR1A NR2C2 SIX4 KLF4 RACK1 LAMA2 FZD1 FZD2 TBX18 DVL3
Column: supp_gr.175919.114_Table_S25.xlsx-Table_S25-GO_0045995
Caption: Supplemental Material

Genes (86): DHRS3 NMT2 GPC5 SDC3 CNGA4 APOB GPC3 PRKCA CNGB1 SDC2 PNLIP METAP2 RDH10 PDE6G RHO LRP1 GNB5 GNGT1 OPN1SW RCVRN APOC3 OPN4 CALM3 BCO1 GNAT1 APOE AGRN PLB1 FNTB AKR1B10 LPL FNTA PCP2 RGS9 AIPL1 RDH5 GRK1 PPEF1 GPC6 GUCY2F RDH12 RDH11 RS1 AKR1C3 GUCA1A HSPG2 LRP2 GUCA1C RPE65 CNGA3 CNGA1 GPC4 CNGB3 PDE6B CLPS RBP4 GPC2 RP1 TTR RBP3 PDE6C LRP8 SDC4 LRAT APOA4 AKR1C4 AKR1C1 RDH8 PRKCQ RBP1 STRA6 GNB1 APOC2 SLC24A1 GUCA1B GUCY2D RBP2 RLBP1 LDLR METAP1 SDC1 GPC1 SAG NMT1 RGS9BP PDE6A
Column: supp_gr.175919.114_Table_S25.xlsx-Table_S25-GO_0007603
Caption: Supplemental Material

Genes (86): CCR1 CD276 MINPP1 TUFT1 CREB3L1 NFE2 MIA3 MGP SRGN ATRAID LTBP3 GJA1 LTF MEPE BMPR2 WNT10B KL WNT4 BMP6 BMPR1A FBXL15 GPC3 TCF7L2 FGFR2 EIF2AK3 ERCC2 P2RX7 BMP7 RSPO2 STATH PKDCC PTN ADRB2 GATA1 MMP13 FBN2 AXIN2 PHOSPHO1 ASPN CLEC3B BMP2 PTGS2 SMAD3 NBR1 ANKH OSR2 BMP4 FAM20C BMPR1B MEF2C ENPP1 LGR4 CYP27B1 WNT11 GREM1 ASGR2 TFAP2A SBDS TGFB3 GPM6B HIF1A FGF23 TWIST1 PHEX PTK2B OSR1 BCOR TGFB1 PTH1R DDR2 CER1 NELL1 IGF1 TXLNG LEP ALOX15 ZBTB40 MATN1 ECM1 GPNMB SOX9 BMP2K S1PR1 PTH KLF10 AHSG
Column: supp_gr.175919.114_Table_S25.xlsx-Table_S25-GO_0030282
Caption: Supplemental Material

Genes (86): LDLRAP1 MIA2 ANGPTL3 CETP ANGPTL8 APOB APOM SIRT1 ABCG1 NR1D2 NPC1 SOAT1 ACSM2A SLC25A27 CAV1 APOC3 DGAT1 APOC2 POLD1 ACSM3 ABCG5 APOA4 LYST PPARG MLXIPL HNF4A DISP3 FABP4 PKP2 SREBF2 EHD1 NPC2 ANGPTL4 FBXW7 FITM2 LCAT APOA5 MALL APOA2 ACSM1 PRKAA2 PCSK9 SCARB1 ADRB1 GCKR MYLIP ABCG8 GOT1 ACOX1 PRKAA1 DGAT2 ABCA12 APOA1 GPAM INS SOAT2 USF2 TMEM97 IRS2 LIPC PEX2 FGFR4 USF1 NR5A2 CYP7A1 APOE PLA2G10 NR1H2 C1QTNF3 GPIHBP1 LRP5 NCOR1 LIPG LDLR LPL NR1H3 AKR1C1 EPHX2 G6PC1 CERT1 LAMTOR1 CAV3 NUS1 GIP ASGR2 APOC4
Column: supp_gr.175919.114_Table_S25.xlsx-Table_S25-GO_0055088
Caption: Supplemental Material

Genes (85): GGT1 CTSH FURIN PCSK1 BACE1 GSTP1 GPX1 CARNS1 TMED10 GGT6 SEC11C GSTA2 TAPBP GSTK1 GGT5 LTA4H IDH1 GSTA1 HAGH IDE SOD1 PNKD NOD2 CTNS GGCT GSS GSTA4 G6PD GGTLC2 PGLYRP2 GPX4 GSR GLO1 NCSTN ADAMTS13 DMD PCSK5 GSAP GSTM2 ALDH5A1 GGTA1 GSTM5 GSTM3 SPCS3 THOP1 GSTM1 ETHE1 GCLC DPEP1 GLRX2 ECE1 XPNPEP1 CNDP2 SPCS2 MRPS35 MRPS26 GGT7 REN UNC13A GCLM CPQ FKBP1A MRPS9 SEC11A DNPEP LONP2 PSEN1 ACE MGST1 HAGHL BECN1 GSTM4 PSEN2 BDH2 GGTLC1 SPCS1 PAM GSTZ1 SOD2 GSTT1 GSTA3 OPLAH MGST2 MME CMA1
Column: supp_gr.175919.114_Table_S25.xlsx-Table_S25-GO_0006518
Caption: Supplemental Material

Genes (86): SNTA1 SLC4A5 PKD2L1 SLC20A1 ATP1B2 SCN3A SCN1B ATP2B4 SLC17A2 SCN2B SLC9A5 UTRN WNK3 YWHAH SLC17A7 HCN1 ANK3 SHROOM2 SCN3B SCN5A SLC4A11 ATP1A3 FGF12 SCNN1D ATP1A4 SCNN1B ABCB11 NEDD4L ACTN4 ASIC4 DRD3 SCN10A SCNN1G CAV3 SLC4A4 SLC9A2 SLC34A2 SLC12A3 SCN4B HCN2 SLC24A1 SCN11A SLC8A1 HCN3 WNK2 TESC SLC23A1 RANGRF NOS1 SLC13A4 SLC20A2 NHERF1 SLC24A2 ASIC1 CHP1 SLC9A6 ATP1B3 SLC9A3 DMD DLG1 SLC34A3 SLC17A4 SCN9A SLC17A3 BPIFA1 FXYD2 ASIC3 SCN8A SLC24A5 SCN4A GPD1L ATP1A2 HCN4 DRD4 TRAPPC10 SLC9A1 SLC9A7 SCNN1A SLC3A2 SCN1A NALCN SLC4A7 PKD2 ATP1B1 SCN2A ATP1A1
Column: supp_gr.175919.114_Table_S25.xlsx-Table_S25-GO_0035725
Caption: Supplemental Material

Genes (86): HMGB2 NUP214 NUP107 NUP85 SUMO1 PSME4 TOR1A GOPC SYNE2 EMD BANF1 KDM3A CCNB2 GPER1 NUP43 NUP153 PPP2R1A NDC1 NUP62 TMF1 NEK9 RPS19 TPR MAP7 LMNA ETS1 NUMA1 H2BC1 REEP3 NUP98 PES1 SYNE1 CDK1 GOLM1 PML SRPK2 NUP54 H1-7 TBPL1 NUP160 USPL1 AAAS NUP58 NUP133 POM121 PPP2CA NUP35 NDEL1 SRPK1 VRK1 RAE1 DMRTC2 PPP2R2A PAFAH1B1 CTDNEP1 NUP50 ANKLE2 HIPK2 ZNF354A SYCP3 TNP1 PLK1 NUP93 NECTIN2 DMPK SUN1 AHCTF1 POLR1B ATXN7 REEP4 NUP88 ZMPSTE24 NUP42 NUP205 TOR1B NUP210 TSSK6 SUN2 NUP155 NEK6 RRN3 RANBP2 NUP37 SEH1L NUP188 WBP2NL
Column: supp_gr.175919.114_Table_S25.xlsx-Table_S25-GO_0006997
Caption: Supplemental Material

Genes (86): HMGCL GLDC ACAD8 DTD2 IDO2 GPT ABITRAM KYAT1 DTD1 AADAT HGD HDC PDPR DLD PPAT ASRGL1 ACMSD GCAT KMO GCSH TDO2 GCDH DAO BCAT2 PAH AMDHD1 GLUD1 KYAT3 AASS ARG1 PRODH GLS AGXT2 AFMID PRODH2 SARDH CBS THNSL2 GPT2 KYNU MCCC1 ALDH7A1 TAT IVD ALDH1L1 HAL GAD1 SLC25A21 UROC1 CPS1 IBA57 DDAH2 GOT2 GOT1 GSTZ1 HIBCH ALDH1L2 GAD2 HIBADH QDPR PIPOX ALDH4A1 NOS1 ASL NOS3 SDS FTCD FAH HPD IDO1 HOGA1 NOS2 HAAO DDO CAD DDAH1 AUH GLUD2 CDO1 SHMT1 PCBD1 MCCC2 DMGDH GLUL ASPA OGDH
Column: supp_gr.175919.114_Table_S25.xlsx-Table_S25-GO_1901606
Caption: Supplemental Material

Genes (86): CDKN2A JAK2 CASP8 FASLG PDCD6 MAP3K5 DNAJA3 DIABLO PML BID TNFRSF10B ROBO1 RPS3 COL4A3 NLRP3 CCK CASP8AP2 BOK TRAF2 MOAP1 CYCS CASP1 SLC11A2 CYFIP2 PYCARD BBC3 RET BAX AIFM1 NOD1 FADD PPARG MTCH1 CASP7 ANP32B FAM162A CASP9 IFI27 HSPD1 PIDD1 P2RX1 NLRP1 TRADD NLRP12 CRADD TNF EGLN3 RPS27L SNCA DAP ASPH F3 TBC1D10A CARD8 HSPE1 IFI16 MUL1 BCL2L13 S100A9 BCL2L11 TNFSF15 NKX3-1 LCK XDH F2R RACK1 CDKN1B DLC1 TNFSF10 SENP1 NLRC4 BAD RIPK1 EIF2AK3 VCP PRELID1 IFNB1 SMAD3 S100A8 PMAIP1 BCL2L10 PERP IFT57 CASP3 HIP1 BEX3
Column: supp_gr.175919.114_Table_S25.xlsx-Table_S25-GO_0097202
Caption: Supplemental Material

Genes (84): CYB5A MCCC1 VNN1 MMAB MMUT FOLR1 GCLC GPHN PSAT1 THTPA FASN SLC52A3 NADK AOX1 SLC19A1 SLC2A1 SLC23A2 SLC25A32 NFS1 HLCS PNPO RFK SLC23A1 PPCS MMAA CUBN CTRB2 MOCS2 TKTL1 CD320 MTHFR SLC25A16 ACP3 SHMT1 NMNAT3 FLAD1 AMN TPK1 MMADHC MCCC2 GSTO1 ENPP1 NAPRT MTRR TCN2 RGN TCN1 ABCD4 VNN2 PCCA PPCDC ACP5 LMBRD1 MOCS3 FPGS QPRT NAMPT COASY MOCS1 SLC5A6 NMNAT1 PRSS3 PANK2 PC PRSS1 PCCB ABCC1 BTD SLC2A3 MMACHC AKR1A1 NADSYN1 NMNAT2 MTR GSTO2 CYB5R3 MOCOS AASDHPPT MTHFD1 PANK1 PDXK SLC19A3 SLC46A1 SLC19A2
Column: supp_gr.175919.114_Table_S25.xlsx-Table_S25-GO_0006767
Caption: Supplemental Material

Genes (86): CYP39A1 ACADVL FAAH FABP1 CRAT AKT2 HADH PEX7 CPT2 MMUT CEL PRODH AGXT2 ACOX3 ADIPOQ PEX13 MTOR ACOXL SLC27A4 CROT ACADM ACAD11 AGXT ABCD3 ACOX2 EHHADH ECHS1 SLC27A2 IDNK HADHB PPARA LIPE CYP4A11 IDUA HACL1 LEP CPT1A ECI2 PCCB SCP2 ECH1 PLA2G15 AMACR ACADL GOT2 ABCD1 MMAA ACADS TWIST1 CPT1C ALDH4A1 DECR1 BDH2 PON3 CYP26B1 SULT2A1 IRS1 ETFDH PEX2 HSD17B4 ECI1 CYP26A1 HOGA1 CYP4F2 CYP4F12 ACOT8 ABCD2 PHYH AKR1A1 TYSND1 PEX5 HAO1 PCCA HADHA MCEE ALDH5A1 AKR1D1 PPARD SLC25A17 LONP2 IRS2 ACOT7 CNR1 ACOX1 AKT1 LPIN1
Column: supp_gr.175919.114_Table_S25.xlsx-Table_S25-GO_0072329
Caption: Supplemental Material

Genes (86): AP1S1 HLA-DQB2 DYNC2LI1 CLTA SEC24B KIF26A KIF3A CTSF KIF3C SAR1B AP1S3 DYNC1LI2 AP1B1 SEC24C SH3GL2 OSBPL1A HLA-DRB1 KIF11 SEC13 DYNC1I1 KIF5A AP1S2 CD74 SEC23A AP1M1 HLA-DOB KIF23 ARF1 AP1M2 KIFAP3 ACTR1A DCTN1 HLA-DRB4 IFI30 HLA-DQB1 KIF2B TRAF6 AP1G1 RACGAP1 AP2M1 KIF3B CTSE SPTBN2 DCTN2 HLA-DMB KLC2 HLA-DPA1 DNM2 HLA-DMA KIF4A HLA-DQA1 RAB7A RILP CTSS DYNLL1 KIF2A DYNC2H1 DCTN5 HLA-DRA SEC31A CLTC KIF2C CANX CENPE KIF22 DCTN6 AP2S1 DYNC1H1 HLA-DOA DYNC1I2 FCER1G DYNLL2 SEC24D KIF15 LGMN AP2B1 CTSL CTSV CTSD HLA-DPB1 KIF18A ACTR1B SEC24A DCTN4 DCTN3 KLC1
Column: supp_gr.175919.114_Table_S25.xlsx-Table_S25-GO_0019886
Caption: Supplemental Material

Genes (86): AP1M1 FIG4 IHH KIF13A PMEL MAP2K1 DTNBP1 MYO7A MYG1 MITF HPS6 ADAMTS20 SLC45A2 HPS1 FOXD2 TH DCT SOD2 ASIP CITED1 TYRP1 TYR SHROOM3 KITLG POMC ATP7A AP3D1 LYST BCL2 EDAR DRD2 ADAMTS9 EDA ARL6 RAB11A NF1 SZT2 BLOC1S1 BCL2L11 MC1R USP13 MKKS RAB27A ZIC2 VPS33A EN1 BBS2 FOXD4L1 LRMDA BLOC1S6 EDN3 BBS5 BBS7 MYO5A SOX10 AP3B1 RAB17 MEF2C MLPH BLOC1S5 KIT VPS33B DOCK7 BLOC1S3 BAX HPS3 SNAI2 OCA2 EDNRB GNAQ LEF1 BLOC1S4 HPS5 FOXD3 FOXD4 MREG PAX3 HPS4 BBS4 ATRN GNA11 GPR143 SNAPIN RAB11B GLI3 BLOC1S2
Column: supp_gr.175919.114_Table_S25.xlsx-Table_S25-GO_0043473
Caption: Supplemental Material

Genes (86): SPN SUPT6H TBX21 MAP3K7 IL12B STAT5B STAT6 IL12A HLA-F RIPK3 PVR PPP3CB IL10 IL23A BTK FOXJ1 LTA HLA-G PRKCZ IL4 TNFSF4 LAG3 SH2D1B IL7R PTPN6 IL1B ZBTB1 ABCB9 IL21 FADD GIMAP5 IL12RB1 TGFB1 IL23R LILRB1 CLC FCER1G CD28 IL2 BCL6 TAP2 CD226 CR1 EXOSC3 XCL1 HSPD1 NCR3 CD40 CRTAM MALT1 FCER1A NCR1 C3 HLA-E TRAF2 PTPRC IFNA2 TAP1 HLA-B PAXIP1 P2RX7 MR1 SASH3 THOC1 NECTIN2 CADM1 SH2D1A CLCF1 FOXP3 HLA-A TNF STAT5A RSAD2 HFE TRAF6 HLA-C IFNG TNFSF13 TRPM4 FCER2 IL27RA HPX NOD2 B2M IFNB1 NDFIP1
Column: supp_gr.175919.114_Table_S25.xlsx-Table_S25-GO_0002706
Caption: Supplemental Material

Genes (85): TCIRG1 SLC30A1 SCO1 TCN1 LMTK2 SLC31A1 TCN2 ATP6V1B1 SLC39A13 SFXN1 FKBP4 ATP6V0C ATP7A SCO2 SLC39A7 COX17 SLC31A2 CCS SLC25A37 ATP6V0A1 HEPH ATP6V0A4 ATP2C1 FTHL17 ATP6V1G2 SLC11A2 STEAP3 LTF TTYH1 SLC39A14 ATP6V0D2 SLC30A5 ATP6V1D SLC30A9 SLC30A8 ATP6V0E1 SLC39A6 SLC39A8 CUTC FTH1 ATP6V1C1 ATP6V0D1 SLC30A3 ATP7B ATP6V0A2 SLC39A2 ATP6V0E2 TRPC7 SLC39A12 DNM2 ATP6V1G1 RAB11B ATP6V1H SLC30A4 SCARA5 SLC30A2 MT3 CLTC TFR2 MCOLN1 FTL ATP6V1C2 SLC40A1 ATP6V1G3 ATP6V1F SLC11A1 ABCB6 NECTIN1 SLC39A11 SLC39A9 SLC30A10 ATP6V0B HFE ATP6V1E1 SLC39A10 CP TFRC SLC30A7 ATP6V1B2 SLC39A1 ATP6V1E2 IREB2 TF SLC39A5 MELTF
Column: supp_gr.175919.114_Table_S25.xlsx-Table_S25-GO_0000041
Caption: Supplemental Material

Genes (86): SRD5A1 ECE1 SULT1A1 RDH8 KCNMA1 STRA6 AKR1C4 SRD5A3 AKR1B1 HSD17B7 BCO2 DHRS3 CYP11B1 HSD17B6 ESR1 ALDH8A1 CYP11B2 LHB CYP3A4 BMP5 LRAT TTR RDH12 SCARB1 HSD17B11 CYP19A1 CYP26B1 ALDH1A2 CRABP2 RDH5 HSD17B1 HSD3B2 STARD5 BMP6 AFP SRD5A2 AKR1D1 SCPEP1 HSD17B4 HSD17B8 HSD17B12 SULT1E1 ALDH1A3 TIPARP CYP1A1 REST FSHB RBP4 AKR1C1 BMP2 SDR16C5 COMT ASMT AKR1C2 CYP17A1 BCO1 PPARGC1A RDH11 CACNA1H UGT2B4 PDGFRA CYP11A1 HSD3B1 DHRS2 UGT2B7 RETSAT MED1 ADH7 PLEKHA1 DKK3 SHH HSD17B3 FGF2 STARD3 SGPL1 DHRS9 CYP26A1 RDH10 AKR1C3 ADM WNT4 ALDH1A1 STAR CYP21A2 STAT5B SCP2
Column: supp_gr.175919.114_Table_S25.xlsx-Table_S25-GO_0034754
Caption: Supplemental Material

Genes (85): PPEF2 TAS2R3 OR3A1 STRC RBP4 CALCA CACNA1F CST1 AZGP1 CACNB4 GNAT1 GRM6 OR1Q1 TRPA1 RTP3 OR7A5 LXN TAS2R8 SOX2 MKKS GRIN2B SLC12A2 OR10A3 ATP2B2 CST4 CST2 OR51B5 HTR2A SERPINE2 TMC2 OR2M4 EPHB1 OR2H2 RGS9BP TMC1 BEST1 ADGRV1 OR51B4 OR10A5 OR2C1 NTRK1 LPO GNAT3 PIP OR1D2 PKD2L1 PIGR OR51I2 CHRNA10 TAS2R13 TAS2R7 CHRNA9 GNAT2 COL11A1 CA6 RTP4 TAS2R5 OR51I1 ITGA2 OR51B6 TAS1R1 PPEF1 HPN OR1C1 LHFPL5 GJA10 OR52D1 KIT TAS1R2 ASIC3 OR8B8 OR4D1 TAS2R16 TAS2R14 OR6A2 TAS2R1 TAS2R9 TAS2R10 TAS2R4 ARRB2 SDR16C5 OR2S2 FYN OR51M1 NR2F6
Column: supp_gr.175919.114_Table_S25.xlsx-Table_S25-GO_0050906
Caption: Supplemental Material

Genes (83): H1-1 SOX9 H2AC4 H2BC11 H2BW2 H4C7 NAP1L3 TSPYL5 H2AJ ASF1B H2BC13 H2AC15 NAA60 ASF1A CHAF1A H2AZ1 H2AZ2 MCM2 ITGB3BP H1-5 TSPYL1 PADI4 H2AC11 KNL1 H2BC9 H2AC25 CENPW CHAF1B H1-10 SHPRH HMGB2 SET H1-4 CENPK NAP1L4 H3-4 NAP1L1 H2BC12 H1-0 CENPN ANP32B TSPYL6 CENPO H2BC1 H1-8 RUVBL1 H3C7 MIS18BP1 H2BC17 BRD2 RBBP4 KAT6B OIP5 KAT6A H2AC6 NAP1L2 RSF1 NPM1 RBBP7 TSPYL4 HP1BP3 SMARCA5 MACROH2A1 H2BC15 H2BC21 CENPQ MACROH2A2 H2BC12L H3-3B CENPU TSPY1 MIS18A NAP1L5 H2BC3 H2AX H1-2 H2BC14 CENPH H2BC5 H1-6 H1-3 TSPYL2 HJURP
Column: supp_gr.175919.114_Table_S25.xlsx-Table_S25-GO_0006334
Caption: Supplemental Material

Genes (86): KIF16B BBS2 VAMP3 RAB26 SORT1 LLGL1 FTH1 BLZF1 GBF1 OSBPL5 CSK ARFGEF2 RP2 DNAJC6 BLOC1S1 SCFD1 NAPA RAB34 AP1S3 CLINT1 SH3GL2 DNM2 RAB31 ARL3 BLOC1S3 SCAMP1 KIF13A SCAMP3 SLC30A6 AP1AR AP1S1 STEAP2 LYPLAL1 PKDCC AP4M1 VPS13A SNAP23 TXNDC5 ARRB1 SPTBN1 MON2 STX7 DOP1B BBS1 HSPA8 ARFRP1 AP1B1 DTNBP1 VAMP7 RAB10 STX4 VAMP4 AP3B2 GOPC ANXA13 OPTN EXOC5 PUM1 CLTC BLOC1S6 RAB14 LYPLA1 AP1M1 BLOC1S4 AMN VAMP8 MACF1 VAMP2 AP1G1 GOLPH3 ACSL3 GOLGA4 WIPI1 FTL SCAMP2 VAMP5 CLTA ARF1 GOLGA7 AP1M2 RAB3IP SH3D19 CNST KRT18 ANK3 AP1S2
Column: supp_gr.175919.114_Table_S25.xlsx-Table_S25-GO_0006892
Caption: Supplemental Material

Paper: PMC4352888 (part 1 of 2)
